Paper: PMC7882624
Gene lists read by software from the paper's tables and supplementary files (Rummagene). Names were converted to human gene symbols, whatever the organism studied; row order is not kept.

Column: Table_3.XLS-Details_of_all_DEPs-Unnamed_38
Caption: Click here for additional data file
Genes (230): ABCC4, ABO, ACMSD, ACOT7, ACP5, ACR, ADAM9, ADAMDEC1, ADGRG2, ADGRG6, AFMID, AGRN, AGT, AKAP12, AKT1, ALDH7A1, ALDH9A1, ALOXE3, ANXA10, ANXA13, AP1B1, ARF5, ARHGEF16, ARHGEF5, B2M, B3GNT9, B4GALT3, B4GALT4, B4GAT1, BCAN, BCHE, BRD2, BTK, C1GALT1, C1QA, C2, C6, C7, CAMK1, CANX, CASK, CASP3, CBL, CD38, CD84, CDH11, CEL, CFI, CHGB, CHODL, CLC, CLEC3B, CNTNAP2, CPA1, CPE, CRYAA, CSNK1E, CSPG4, CST1, CST2, CTSL, CYB561D2, CYP4F22, DAPK1, DBH, DCTN3, DDX39A, DERL1, DHCR7, DNPEP, DOCK5, DPCD, DSG4, ECPAS, EEF1A1, EEF1D, EFTUD2, EGF, EIF2A, ELFN1, ELP2, ENTPD2, EPHA10, EPHB6, EPHX2, FABP7, FADD, FGF1, FKBP3, FZD2, G3BP1, GAA, GAS6, GBP6, GCNT2, GCNT3, GGACT, GGH, GHR, GNB2, GNB4, GOLGA2, GPC3, GPC6, HBB, HOOK1, HP, HPN, HPX, IFNAR1, INPP1, INPP4A, ITPR2, JAM3, KIF15, KLHL8, KRT1, KRT2, LACTB, LAYN, LCP2, LEMD3, LEP, LGALS2, LGALS4, LGALS9, LOX, LRP2, LSM3, LTF, MAGOH, MAP4, MAP7, MAP9, MCM10, MED17, MLKL, MMP25, MPZ, MRPL50, MT-ND1, MT-ND2, MUTYH, MYLK, NAXD, NBL1, NDUFB5, NEGR1, NFKB2, NID1, NOP58, NOS2, NPEPL1, NUDT19, NXN, OTULIN, P2RX4, PALM2AKAP2, PARK7, PDGFA, PECR, PGC, PHKG1, PIGU, PIPOX, PITX2, PLAU, PLOD3, PPP4C, PRELP, PSMA5, PSTPIP1, PTMA, PTPRD, PTPRM, QDPR, RAB23, RAB24, RAB33B, RAB6C, RAP2B, RBM14, RDH12, RETSAT, RGMA, RHOC, RPA3, SCN2A, SCYL2, SELENBP1, SHISA5, SLC35A2, SOD3, SPCS1, SPR, SQSTM1, SRC, SRPK1, SSR3, SSU72, ST13, ST3GAL4, STEAP4, TBC1D10A, TBCA, TBX19, TF, TGFBR3, THBS1, TIGAR, TIMP3, TMED1, TMSB4X, TMX3, TNNI1, TPM4, TSPAN6, TSPAN8, TUBG1, U2AF2, UBE3C, UFSP2, UMOD, VAMP2, VAMP7, VMP1, VPS35, VSNL1, VTI1B, ZBTB37

Column: Table_4.XLSX-网络节点属性表_静态图-Unnamed_4
Caption: are the top nine network nodes based on a combined score (Figure 7 and **Supplementary Table 4**)  Click here for additional data file
Genes (31): ALDH7A1, ATP11A, C7, COL7A1, DBH, EEF1D, EPHA10, FARS2, HCFC1, HMCN2, IRAG2, ITPR2, KRT38, KRT72, KRT73, MOSPD2, MUC4, NECTIN3, NOP58, NPR1, NUP210L, PADI1, SERPINA1, SLC6A14, SLC6A6, SYVN1, TF, TLR6, TRABD2B, UBASH3B, UGT2A3

Column: Table_4.XLSX-网络节点属性表_静态图-Unnamed_5
Caption: are the top nine network nodes based on a combined score (Figure 7 and **Supplementary Table 4**)  Click here for additional data file
Genes (32): ALDH1A2, C6, CARS2, COL7A1, ENTPD2, GALNT10, HCFC1, HP, HSPD1, IRAG2, KRT33A, KRT38, KRT72, LACTB, LCP2, MLKL, MMP25, MOSPD2, NAA15, NECTIN1, NOS2, NPR1, PLXNC1, SERPIND1, SLC38A2, SYVN1, TDRD7, TF, TOR4A, TRABD, TRABD2B, UBQLN1
